Paper: PMC3664578 (part 4 of 11)
Gene lists read by software from the paper's tables and supplementary files (Rummagene). Names were converted to human gene symbols, whatever the organism studied; row order is not kept.

Column: pone.0064868.s002.xlsx-Fig5-Table5_6-Elo_et_al_Increased_by_IL4_in_T_cells_n_640; pone.0064868.s002.xlsx-SI_FigsS1-S3-Elo_et_al_Increased_by_IL4_in_T_cells_n_640
Genes (596): ABAT, ABCB7, ABCD3, ABHD6, ACADVL, ACD, ACTN1, ADAM17, ADAM8, ADD1, ADGRA3, ADHFE1, AFF1, AKAP12, AKAP13, AKIRIN1, ALOX5, AMIGO2, ANAPC1, ANKH, ANKIB1, ANKRD13A, ANKRD44, ANTXR2, ANXA1, AOAH, AP4B1, APOL6, AR, ARAP2, ARG2, ARHGAP18, ARHGAP25, ARHGAP32, ARID5B, ARL2BP, ARMCX3, ARMCX6, ASAP1, ATG101, ATP11A, ATP2B4, ATP6V0A2, ATXN1, AUH, AUTS2, AXIN2, B3GNT5, BAG6, BATF, BAZ1A, BCL11B, BCL2, BCL2L1, BCL2L11, BDH2, BIVM, BLTP3B, BOP1, BTG1, C12orf75, C12orf76, C17orf58, C1orf216, C2CD5, C2orf68, CALD1, CAMK1, CAMK2D, CASP3, CAT, CBL, CBLB, CCDC117, CCDC71L, CCDC86, CCL17, CCL22, CCNG2, CCNI, CD109, CD164, CD1C, CD200R1, CD244, CD3E, CD46, CD47, CD55, CD84, CD8A, CD8B, CD99, CDC45, CDCA7L, CDCP1, CDK19, CDK2AP1, CDK6, CDKN2C, CEP55, CERS6, CFAP95, CHN2, CHST2, CISH, CLCN3, CLDN1, CLDN5, CLEC4A, CMSS1, CMTM3, CNIH4, CNKSR2, COMMD7, CRIM1, CSGALNACT2, CSRP2, CST7, CSTB, CTBP1, CTNNAL1, CTNS, CTSC, CTSL, CTTN, CXCR4, CYLD, CYP1B1, CYSLTR1, CYTH1, CYTIP, DACH1, DACT1, DAD1, DAPK1, DARS1, DDB2, DENND10, DENND5A, DGKD, DHRS3, DHX30, DIPK1A, DLC1, DLG5, DOCK9, DPH5, DPP4, DR1, DUSP6, DYNC2LI1, DYNLT1, DYRK2, DZIP3, ECHS1, EDEM1, EEF2K, EEIG2, EFHD2, EFNA5, EGR1, EIF1, ELAPOR2, ELAVL1, EMB, EPAS1, ERO1A, ESR1, ESYT2, ETFB, ETNK1, ETS1, ETV3, EVI2B, EVI5, EVL, EXOC3, EZH2, EZR, FAM120A, FAM120AOS, FAM13A, FAM168B, FAM171A1, FAM241A, FASLG, FBLN7, FBXO32, FKBP1A, FLT3LG, FNBP1, FOSL2, FOXN3, FOXP1, FRMD4B, FRY, FYN, GAB2, GABPB2, GAD1, GADD45G, GALC, GALNT3, GALNT4, GALNT7, GATA3, GFI1, GFPT1, GIT2, GLS, GNAI1, GNG8, GOLGA8B, GPCPD1, GPN1, GPR18, GPR183, GRAP2, H2AJ, H2BC21, HCLS1, HDAC1, HECW2, HEG1, HENMT1, HIPK1, HIPK2, HIVEP3, HPCAL1, HPGD, HRH1, HSPH1, HTR2B, ICAM3, ID2, IER3, IFFO2, IFT57, IFT80, IGF2BP3, IGSF11, IGSF3, IKZF1, IKZF2, IL10, IL10RA, IL1RN, IL24, IL3, IL4R, IL6ST, IMMT, INSIG1, INTS6L, IRF2, ISCA1, ITGAE, ITPRIPL2, JAML, JUND, KANSL1, KCNK5, KCNK6, KCTD12, KDM7A, KLF13, KLF6, KLHDC2, KLHL42, KLRG1, KPNA4, KPNA6, KRT1, L3MBTL3, LCP2, LEPROTL1, LIMA1, LIMS2, LINS1, LITAF, LNPEP, LPIN2, LRRC32, LRRC8B, LRRC8C, LRRFIP1, LRRN3, M6PR, MAL, MAOA, MAP2K6, MAP3K1, MAP3K14, MAP4K1, MAPK1, MAPK6, MAPKAPK3, MAT2B, MATK, MBOAT1, MBOAT7, MEST, MFSD6, MGAT1, MGME1, MGST3, MKNK2, MKRN1, MOB3A, MOB3C, MPRIP, MPZL2, MPZL3, MRC2, MREG, MRPL35, MRPS26, MTA1, MTDH, MTG1, MTX3, MYLIP, NABP1, NAP1L4, NCK2, NCOA3, NDFIP2, NEK6, NFATC3, NFIL3, NFKBIZ, NFU1, NIN, NIPA1, NKG7, NPAS2, NREP, NRP2, NSMCE1, NT5C3B, NUP62, OSBPL1A, OSBPL8, OTUD7A, P2RY8, P4HA2, P4HB, PARVG, PBX3, PCED1B, PDE7B, PDE9A, PDIA4, PDPK1, PECAM1, PFN1, PGM1, PGS1, PHEX, PHF20L1, PHLDA1, PIK3AP1, PIK3CD, PIK3R5, PITPNB, PITRM1, PKIA, PLA2G4A, PLCL1, PLEKHB2, PLEKHO1, PLLP, PLPP1, PLXDC1, POC1B, PPARG, PPIB, PPM1A, PPM1K, PPP1R14A, PPP1R16B, PPP1R18, PPP3CA, PPP4R2, PRAG1, PRKCA, PRKCQ, PRMT2, PRNP, PTAR1, PTBP1, PTDSS1, PTEN, PTGER2, PTGIR, PTPN14, PTPN4, PTPN7, PTPRE, PTPRN2, QSOX1, RAB11A, RAB11FIP1, RAB27B, RAB30, RAB7A, RAD21, RALB, RAP1A, RASA1, RASA2, RASAL3, RASGRP1, RASGRP3, RBM14, RBMS1, RBMS2, REEP1, REEP5, RERE, RFLNB, RGS1, RIPK2, RNF11, RNF111, RNF125, RNF138, RNF145, RNF146, RNF19A, RNF24, RNH1, RO60, RPN1, RRAGD, RRS1, RTP4, RUFY2, RUNX1, RXRA, S100A11, S100P, S1PR1, SAE1, SAMD3, SAMSN1, SATB1, SAYSD1, SCAP, SCN3A, SCPEP1, SDC4, SEC11C, SEC61A1, SERINC5, SERPINB9, SETBP1, SGPL1, SGSH, SH3BGRL3, SH3KBP1, SH3YL1, SIGLEC10, SKAP1, SLA, SLC11A2, SLC17A5, SLC18A2, SLC22A4, SLC26A11, SLC29A1, SLC30A5, SLC37A3, SLC39A8, SLC40A1, SLC4A7, SLC7A11, SLC7A5, SLC7A6, SLCO3A1, SLFN5, SMAD2, SMAD7, SMAP2, SMC4, SNRK, SNTB1, SNX10, SOCS1, SOCS3, SOS1, SOX4, SPINT2, SREBF1, SREBF2, SSR2, ST6GAL1, ST8SIA4, STAMBPL1, STAT4, STAT5A, STK17B, STK26, STK39, STK4, STRADB, STYX, SUSD6, SYNE1, SYNJ2, SYTL3, TADA3, TAF9B, TAGAP, TAOK1, TAPBP, TAX1BP3, TBC1D1, TBC1D2B, TBC1D4, TBL1X, TENT5C, TESC, TESPA1, TEX30, TFDP1, TGFBR2, TGFBR3, TIMP1, TLR1, TMED10, TMEM131L, TMEM200A, TMEM273, TMEM39B, TMEM71, TNF, TNFAIP3, TNFRSF10D, TNFRSF14, TNFSF11, TOB1, TP53BP2, TPRG1, TRABD2A, TRAF3IP3, TRAF5, TRAFD1, TRAK2, TRAPPC8, TREML2, TRIB1, TRIB3, TSHZ1, TSPAN13, TSTD1, TTC39B, TTC9C, TUBA4A, TXNIP, UBALD2, UBASH3A, UBE2F, UBL3, UBXN4, UCKL1, UCP2, UFD1, UPP1, UPRT, UQCRC1, UTP4, VCL, VGLL4, VIM, VMP1, VSIG10L, WASF2, WDR1, WNK1, WWC3, XBP1, XCL1, XRCC5, YWHAQ, ZBTB24, ZBTB38, ZC3HAV1L, ZHX2, ZNF217, ZNF443, ZNF462, ZNF512B, ZNF704, ZYG11B

Column: pone.0064868.s002.xlsx-Fig5-Table5_6-Elo_et_al_Decreased_by_IL4_in_T_cells_n_484; pone.0064868.s002.xlsx-SI_FigsS1-S3-Elo_et_al_Decreased_by_IL4_in_T_cells_n_484
Genes (471): ABTB3, ADA, ADGRE1, ADTRP, AFG2A, AGFG1, AHI1, ALCAM, ALPK1, ANK3, ANKRD37, ANXA2, ANXA3, ANXA5, AP2B1, AP3M2, APOBEC3G, APOL2, APOL3, ARHGAP15, ARL4C, ARL5B, ARRDC2, ASPHD2, ATF3, ATP1B1, ATP8A1, BACC1, BACH2, BBIP1, BCL2L14, BCL3, BCL6, BCOR, BHLHE40, BIRC3, BLVRA, BMP2K, BSPRY, BST2, BTLA, C1GALT1C1, C4orf46, CALCOCO2, CALHM6, CARD11, CAST, CCL20, CCL4, CCL8, CCND2, CCND3, CCNE1, CCR7, CD2, CD200, CD226, CD27, CD274, CD38, CD48, CD52, CD69, CD74, CD9, CDC14A, CDC42SE2, CDKN1A, CEACAM1, CEMIP2, CEP170, CFLAR, CHD7, CHMP5, CHST11, CLEC2B, CLEC2D, CMPK2, CMTM7, CNOT6L, COL6A3, CPNE2, CRISPLD1, CTLA4, CTSH, CXCL10, CXCL2, CXCL5, CXCL8, CXCL9, CXCR3, CYFIP1, DDAH2, DDIT4, DDX60, DENND2D, DHTKD1, DNAJC1, DNAJC12, DOCK10, DTX3L, DUSP1, DUSP16, DUSP18, DUSP4, EHD4, EIF2AK2, ELMO2, EMP1, ENC1, ENPP2, EPHA4, EPSTI1, ETV6, F2RL1, F5, FABP5, FAM107B, FAM110A, FAM184A, FAS, FBXO6, FCGBP, FDX1, FKBP5, FLI1, FLOT1, FOSB, FRMD6, FXYD5, G0S2, GADD45B, GALNT10, GBP1, GBP2, GBP4, GBP5, GCA, GCH1, GEM, GFOD1, GIMAP1, GIMAP2, GIMAP4, GIMAP5, GIMAP6, GIMAP7, GIMAP8, GLG1, GLUL, GNA15, GNPDA1, GPA33, GPD2, GPR155, GPR171, GPRIN3, GRK3, GRK5, GTPBP8, GUCY1B1, GZMA, GZMB, GZMH, GZMK, HAPLN3, HAVCR2, HDGFL3, HERC5, HERC6, HTT, ICOS, ID3, IFI16, IFI30, IFI35, IFI44, IFI44L, IFI6, IFIH1, IFIT1, IFIT2, IFIT3, IFIT5, IFITM1, IFITM2, IFITM3, IFNG, IL12RB2, IL17F, IL18R1, IL18RAP, IL1B, IL1R2, IL2, IL21R, IL2RA, IL2RB, IL6, IL6R, IL6ST, IL7R, IPCEF1, IQGAP1, IQGAP2, IRF1, IRF2BP2, IRF7, IRF8, ISG15, ISG20, ISM1, ITM2A, ITPR1, ITPRIP, JAK3, JUN, JUNB, KAT2B, KDSR, KIAA1671, KIFAP3, KLF10, KLHDC7B, KLHL15, KSR1, LACTB, LAG3, LAMP3, LAP3, LAYN, LEPROT, LGALS3, LGALS3BP, LGALS8, LGALS9, LGMN, LIF, LITAF, LMO4, LPL, LST1, LTA, LTB, LUZP1, LY96, LYST, MAF, MAFF, MALT1, MAN2A1, MAP3K20, MAP3K8, MAP4K4, MARCHF3, MAST4, MB21D2, MBD2, MDFIC, MEX3C, MICA, MICB, MIER1, MKI67, MLLT3, MSRB2, MT1F, MT1X, MVP, MX1, MX2, MYB, MYC, MYO1G, NAMPT, NBN, NCOA7, NEDD9, NELL2, NEXN, NFATC2, NFE2L3, NFKB1, NFKBIA, NINJ1, NLRP3, NME7, NOG, NOL3, NR4A2, NT5C3A, NT5E, NUB1, NUDCD1, OAS1, OAS2, OAS3, OASL, OPTN, OSM, OTUD1, OXNAD1, P2RX5, P2RY14, PAG1, PALLD, PAM, PAQR8, PARP12, PARP14, PARP9, PASK, PBX4, PDE4B, PDE4D, PDE4DIP, PDGFA, PDLIM1, PELI1, PERP, PFKFB3, PFKM, PGAP1, PGM2L1, PHF11, PI4K2B, PIK3C2B, PITPNC1, PLAAT4, PLCXD2, PLGRKT, PLN, PLSCR1, PMEPA1, POU2AF1, PPARD, PPIF, PRDX4, PRKCB, PRPS2, PSMB10, PSMB3, PSMB9, PSME1, PSME2, PTGER4, PTPN1, PTPRC, PTPRO, PVRIG, PYHIN1, RAB13, RAB20, RAB27A, RAB29, RAD51AP1, RAPGEF2, RAPGEF6, RBCK1, RBMS3, RDH10, RDX, RELL1, REXO2, RGCC, RGS16, RHEBL1, RHOU, RIGI, RIPOR2, ROMO1, RORA, RRAS2, RSAD2, SAMD9L, SAMHD1, SAT1, SCML1, SEC31B, SELL, SERP2, SERPINB2, SERPINE2, SGK1, SIRT1, SLAMF1, SLAMF7, SLC25A44, SLC27A2, SLC35F3, SLC44A1, SMAD3, SMCHD1, SMG1, SNX9, SOCS2, SOD2, SP100, SP110, SP140, SPAG9, SPATS2L, SPTLC2, SQOR, SRGN, SSBP3, STAP1, STAT1, STAT2, STAT3, STING1, STK3, STRIP2, STT3B, STX11, SUSD3, SYNE2, SYNE3, SYNGR3, SYTL2, TAB2, TAP1, TAP2, TBC1D15, TBX21, TDRD7, TFPI, TGFBR1, TGIF1, TIFA, TIPARP, TJP2, TLE3, TMEM140, TNFRSF1A, TNFRSF1B, TNFSF10, TNFSF13B, TNFSF8, TNIK, TNIP2, TOX2, TP53INP1, TPR, TRAF1, TRAT1, TREX1, TRIM14, TRIM22, TRIM25, TSC22D1, TYMP, UBE2L6, USP15, USP18, VOPP1, VSIR, WARS1, WDFY1, WIPF1, XAF1, XRN1, ZBED2, ZBTB32, ZCCHC2, ZFP36L2, ZMAT3, ZNF101, ZNF831, ZNFX1, ZNRF1

Column: pone.0064868.s002.xlsx-Fig5-Table5_6-Leonard_et_al_increased_in_GC-LCL_v_GC_B_cells_SAM_FDR_1_FC_2_n_2084; pone.0064868.s002.xlsx-SI_FigsS1-S3-Leonard_et_al_increased_in_GC-LCL_v_GC_B_cells_SAM_FDR_1_FC_2_n_2084
Genes (1976): AAK1, AARSD1, ABCC4, ABCE1, ABCF2, ABHD12, ABHD17C, ABHD6, ABI2, ABRAXAS1, ACACA, ACADSB, ACAT1, ACAT2, ACBD5, ACER3, ACKR1, ACKR3, ACLY, ACO1, ACOT7, ACOT9, ACOX1, ACOX3, ACP6, ACSL1, ACSL3, ACSL4, ACSM3, ACSS2, ACTA2, ACTN1, ACVR2B, ADAM10, ADAM22, ADAM9, ADAMTS12, ADAP1, ADAT1, ADCY3, ADGRE1, ADGRG2, ADK, ADPRH, AFF1, AFG3L2, AGBL3, AGPAT3, AGPAT5, AHCTF1, AHCYL1, AHCYL2, AHNAK, AHRR, AIDA, AIFM1, AIFM2, AK2, AK3, AK4, AK7, AKAP1, AKIP1, AKIRIN1, AKT3, ALAS1, ALDH1B1, ALDH3A2, ALDH6A1, ALDOC, ALG2, ALKBH7, ALPK2, ALS2, AMACR, AMMECR1, ANAPC13, ANG, ANK2, ANKIB1, ANKRD13C, ANKRD18A, ANKRD28, ANKRD33B, ANKRD37, ANKRD46, ANKRD9, ANO6, ANTXR2, ANXA2, ANXA4, ANXA6, ANXA7, AP1S1, AP1S2, AP1S3, AP2B1, AP3B1, AP3M2, APBB2, APOBEC3B, APOBEC3G, APOL3, APOL6, APOO, APOOL, APPBP2, APPL1, ARAP2, ARHGAP10, ARHGAP12, ARHGAP15, ARHGAP18, ARHGAP21, ARHGAP23, ARHGAP26, ARHGAP5, ARHGEF3, ARID3A, ARID3B, ARID5A, ARIH1, ARL10, ARL2, ARL3, ARL5B, ARL6IP5, ARMC9, ARMCX1, ARMCX2, ARMCX3, ARNT, ARRB1, ASAH1, ASAH2B, ASB8, ASCC1, ASCC3, ASTN2, ATE1, ATF3, ATF6, ATIC, ATL3, ATOX1, ATP11A, ATP13A3, ATP1A1, ATP2C1, ATP6V0A1, ATP6V0E1, ATP7A, ATP8B2, ATPAF1, ATXN1, AUNIP, AUTS2, AVEN, AZI2, B3GALNT2, B3GNT2, B3GNT7, B4GALT1, B4GALT6, BAG2, BATF, BATF3, BAX, BBIP1, BBS12, BBS7, BBS9, BBX, BCAP29, BCAS1, BCAT1, BCL2, BCL2L10, BCL2L13, BCL2L14, BEX3, BHLHE22, BHLHE40, BIVM, BLVRA, BLVRB, BMAL1, BMAL2, BMPR2, BNIP3, BNIP3L, BPGM, BRAF, BRCC3, BRMS1L, BSPRY, BST2, BTD, BTLA, BTN3A2, BTN3A3, C12orf57, C12orf76, C15orf61, C19orf12, C1orf216, C1orf50, C2CD2, C4orf33, C4orf46, C9orf85, CABLES1, CABYR, CADM1, CALCOCO2, CALHM2, CAMK1D, CAMK4, CAMKMT, CAMSAP1, CAMSAP2, CANX, CAPG, CAPN2, CAPRIN1, CARF, CARMIL1, CARS1, CASP10, CASP6, CAST, CAV1, CBR1, CBX6, CBY1, CCDC152, CCDC32, CCDC47, CCDC50, CCDC6, CCDC88C, CCL22, CCL4, CCL5, CCNB1IP1, CCND2, CCNG1, CCNY, CCR1, CCR10, CCR6, CCR7, CCSER2, CD109, CD164, CD200, CD226, CD274, CD28, CD300A, CD44, CD48, CD58, CD59, CD63, CD70, CD80, CD86, CD99L2, CDC23, CDC37L1, CDC42EP4, CDC50A, CDC5L, CDIN1, CDK5, CDK6, CDK8, CDKN1A, CDKN2A, CDYL, CELF2, CENPV, CEP19, CEP20, CEP89, CERS6, CETP, CFAP263, CFAP36, CFAP68, CFAP97, CFLAR, CFP, CGAS, CHCHD3, CHD1, CHD2, CHI3L2, CHM, CHML, CHMP4C, CHMP5, CHPT1, CHRNA5, CHRNB1, CHST6, CHST7, CHSY1, CIBAR1, CIMAP3, CINP, CISD1, CLCC1, CLDN12, CLDND1, CLIC2, CLIC6, CLIP1, CLN8, CLNK, CLNS1A, CLPB, CLYBL, CMA1, CMAS, CMBL, CMC1, CMPK2, CMSS1, CNIH4, CNN3, CNOT6, COA7, COG3, COMT, COPG2, COPS2, COQ2, COQ3, CORO1C, CPD, CPEB1, CPEB2, CPEB4, CPNE8, CPOX, CPSF2, CRAT, CREB3L2, CREBL2, CREG1, CRTAM, CRTAP, CRTC3, CRY1, CRYBG3, CRYL1, CRYZ, CRYZL1, CSNK1G3, CST3, CTH, CTNNA1, CTNND1, CTSC, CTTNBP2NL, CUL4B, CXXC4, CYB561, CYB5A, CYB5B, CYB5R2, CYBRD1, CYCS, CYFIP1, CYLD, CYP1B1, CYP2J2, CYP51A1, CYP7B1, CYSLTR1, CYSTM1, CYTH3, DAPK1, DARS1, DBN1, DBR1, DBT, DCAF17, DCBLD1, DCBLD2, DCLRE1A, DCTD, DCTN4, DCUN1D4, DDIT4, DDR2, DDX19A, DDX21, DDX31, DDX47, DDX52, DDX60, DENND11, DENND1A, DENND4C, DENR, DESI1, DFFA, DGAT2, DGKH, DHCR24, DHCR7, DHRS11, DHRS7, DHRSX, DHX33, DHX35, DHX58, DIAPH2, DIAPH3, DIMT1, DIP2B, DIS3, DIXDC1, DLGAP4, DMKN, DNAJA2, DNAJA3, DNAJB4, DNAJB5, DNAJC18, DNAJC21, DNASE1L3, DNASE2, DNM3, DNMT3A, DNPH1, DOCK10, DOCK4, DOCK7, DPCD, DPH3, DPH5, DPH6, DPP4, DPY19L4, DRAM1, DSE, DSG2, DST, DTL, DTWD2, DTX3L, DTX4, DUS4L, DUSP16, DUSP22, DUSP3, DUSP4, DUSP5, DUSP7, DYNC2LI1, DYNLT1, DYRK3, EBI3, EBP, EBPL, ECI1, ECPAS, EDC3, EDRF1, EEA1, EEF1AKMT2, EEF2K, EFNA5, EFR3A, EFR3B, EHBP1, EHD4, EI24, EIF1AX, EIF2AK2, EIF2AK4, EIF4EBP1, EIF5B, ELL2, ELOVL6, ELOVL7, EMC1, EMC2, EMID1, EMILIN2, EML2, EMP3, ENC1, ENO1, ENO3, ENPP4, ENPP5, ENTPD1, ENTREP3, EPB41L5, EPDR1, EPG5, EPOP, EPRS1, EPS15L1, EPSTI1, ERAP1, ERCC8, ERG28, ERGIC1, ERGIC2, ERLIN1, ERMP1, ERO1A, ERO1B, ERRFI1, ESAM, ESCO1, ESD, ESF1, ETF1, ETFA, ETFRF1, ETHE1, ETNK1, ETV4, ETV5, ETV6, EXD2, EXOC2, EXOC5, EXOSC5, EXTL2, F11R, F12, F13A1, F8, FADS1, FADS2, FAH, FAHD1, FAM110B, FAM161A, FAM162A, FAM171B, FAM174A, FAM174B, FAM20B, FAM216A, FAN1, FAR2, FARP1, FAS, FASN, FASTKD1, FASTKD2, FBXO22, FBXO33, FBXO45, FBXO6, FBXO8, FBXW11, FCER2, FCGR2B, FCGR2C, FDFT1, FDPS, FDXR, FECH, FEM1B, FER, FERMT2, FEZ1, FFAR2, FGF2, FGR, FH, FHIP2A, FJX1, FKBP4, FKBP9, FKTN, FLNA, FLOT1, FLVCR1, FLVCR2, FNBP1, FNDC3A, FNIP2, FNTB, FOCAD, FOSL1, FOXJ2, FOXJ3, FOXK2, FRK, FRMD4A, FRYL, FSCN1, FSD1L, FTH1, FUCA2, FUT7, FUT8, FXN, FZD1, FZD6, GADD45A, GALE, GALK2, GALNT1, GALNT10, GALNT11, GALNT2, GALNT7, GART, GAS7, GATA3, GATAD1, GCLM, GDF15, GEMIN8, GFM1, GFM2, GFOD1, GFPT1, GGCT, GGH, GGPS1, GIMAP2, GIMAP6, GIMAP8, GINM1, GINS4, GLDC, GLMP, GLO1, GLRX, GLRX2, GLRX3, GLS, GLT1D1, GLUL, GM2A, GMPR, GNA15, GNAI3, GNG11, GNPDA1, GNPDA2, GNPNAT1, GNPTAB, GNS, GOLIM4, GOLM1, GOSR1, GPATCH11, GPATCH2, GPATCH2L, GPD2, GPHN, GPI, GPNMB, GPR15, GPR180, GPR183, GPR55, GPR84, GPX1, GPX4, GRAMD2B, GRK3, GRN, GRPEL2, GSDME, GSE1, GSK3B, GSPT1, GSS, GSTM4, GSTO1, GTF2IRD1, GTF3C4, GTPBP4, GUF1, HABP4, HAUS2, HAVCR2, HDGFL3, HEATR1, HEATR3, HECW2, HEG1, HERC5, HERC6, HERPUD2, HES1, HESX1, HEXB, HEXIM1, HEY1, HIBADH, HIC2, HIGD1A, HILPDA, HINT3, HIP1, HIPK2, HK2, HLA-G, HMGCR, HMGCS1, HMGN5, HOMER1, HOXB3, HOXB7, HS1BP3, HSD17B12, HSDL2, HSP90AB1, HSPA4L, HSPA9, HSPB1, HSPD1, HSPE1, HTATIP2, HVCN1, HYCC1, ICE2, ID2, IDH1, IDI1, IDS, IER3, IER5, IFFO2, IFI16, IFI30, IFI35, IFI44, IFI44L, IFI6, IFIH1, IFIT1, IFIT2, IFIT3, IFIT5, IFITM1, IFITM2, IFITM3, IFNAR1, IFNAR2, IFNGR1, IFT56, IFT70A, IFT74, IFT81, IGF2R, IKBIP, IKZF2, IL10, IL10RB, IL12A, IL12RB2, IL13RA1, IL15, IL15RA, IL17RB, IL18R1, IL19, IL1A, IL1R2, IL27RA, IL2RB, IL3RA, IL4I1, IL6R, IL6ST, IL7, ILDR1, ILRUN, INAVA, INPP1, INPP4A, INSIG1, INSIG2, INSR, INTS12, INTS13, INTS7, IPCEF1, IPO11, IPO5, IQSEC1, IRAK1BP1, IREB2, IRF2BP2, IRF2BPL, IRF4, IRF5, IRF7, ISCU, ISG15, ISL2, ITGA4, ITGAV, ITGB3, ITGB5, ITGB7, ITPRIPL1, ITSN1, IVD, JAG1, JAGN1, JAK2, JARID2, JHY, KARS1, KBTBD6, KBTBD7, KCNA1, KCNC4, KCND2, KCNK1, KCTD1, KCTD20, KDSR, KIAA0232, KIAA0319L, KIAA1217, KIAA1586, KIAA1671, KIAA1958, KICS2, KIF13B, KIF1B, KIF1C, KIF21A, KIF3C, KIFAP3, KIFBP, KISS1R, KL, KLF3, KLF8, KLF9, KLHDC9, KLHL2, KLHL23, KLHL27, KLHL36, KLHL8, KLHL9, KLK1, KLK2, KPNA4, KPNA6, KPNB1, KRT17, KRT7, KSR1, KYNU, L2HGDH, LACTB, LACTB2, LAG3, LAIR2, LAMA3, LAMC1, LAMP2, LAMP3, LAP3, LAPTM4B, LARP1, LARP4, LARP6, LATS2, LCORL, LCP2, LDAH, LDHB, LDLR, LDLRAD4, LDLRAP1, LEPR, LEPROT, LEPROTL1, LGALS1, LGALS14, LGALS3, LGALS8, LGALS9, LGMN, LGR4, LHX2, LIAS, LILRA2, LILRB1, LIMA1, LIMD1, LIN52, LINS1, LIPA, LIPG, LIPH, LITAF, LLPH, LMAN1, LMBR1, LMNA, LNPK, LNX1, LOC389831, LONP2, LOXL3, LPAR6, LPGAT1, LPIN2, LRFN3, LRIG3, LRP5, LRP8, LRPPRC, LRRC49, LRRC58, LRRC8C, LRRIQ3, LRSAM1, LSAMP, LSS, LTA, LTAP1, LUZP1, LY6E, LY75, LYAR, LYPD6B, LYRM2, LYRM7, MACC1, MACF1, MACIR, MAFF, MAFG, MAGT1, MAL, MAML2, MAN1A2, MANEAL, MAP1B, MAP3K13, MAP3K5, MAP4, MAP9, MAPK1, MAPK6, MAPK8, MAPKAP1, MAPKAPK3, MARCKS, MARS2, MARVELD2, MB21D2, MBD5, MBIP, MBOAT1, MBP, MBTPS2, MCCC2, MCM3AP, MCOLN3, MCPH1, MCRIP2, MCTP1, MDH2, ME1, ME2, MED21, MED6, MELTF, METTL16, METTL8, MFAP3, MFN1, MFSD6, MGLL, MGST1, MGST3, MICA, MIEF1, MIF, MIGA1, MIMS1, MIMS2, MINDY2, MINPP1, MIPEP, MKS1, MLEC, MLH3, MLLT10, MLLT3, MMAA, MMAB, MNDA, MOB3B, MOV10, MOXD1, MPC1, MR1, MREG, MRPL17, MRPL19, MRPL24, MRPL42, MRPL44, MRPS10, MS4A7, MSANTD4, MSC, MSH3, MSMO1, MSRB1, MSRB2, MSX1, MT1G, MT1H, MT1HL1, MT1X, MT2A, MTAP, MTDH, MTERF2, MTF1, MTFP1, MTFR1, MTHFD1, MTHFD1L, MTHFD2, MTMR9, MTRFR, MTX2, MUC19, MVK, MVP, MX1, MX2, MYC, MYCL, MYH10, MYO5A, MYO6, N4BP1, N4BP2L1, NAA25, NAA35, NAB1, NABP1, NACC2, NAE1, NAGA, NAMPT, NANP, NAV2, NBEAL1, NBN, NCALD, NCBP2, NCEH1, NCF2, NCKAP1, NCOA2, NDE1, NDFIP2, NDRG3, NDST1, NEDD1, NEDD4, NEFH, NEK3, NEK6, NEMF, NETO2, NEXN, NFE2L1, NFE2L3, NFIC, NFKBIE, NFS1, NHLRC3, NID1, NIN, NIPA1, NIPA2, NIPAL2, NIPSNAP1, NIT2, NKIRAS1, NLGN4Y, NLN, NLRC5, NLRP2, NMD3, NME3, NME4, NME6, NME7, NMI, NMNAT1, NMRAL1, NMT2, NOB1, NOC3L, NOD2, NOL3, NOL4L, NOP16, NPC1, NPEPPS, NPL, NPM3, NQO1, NR1D2, NREP, NRROS, NRXN3, NSD1, NSD2, NSDHL, NSMAF, NT5C3A, NT5DC1, NTAQ1, NTPCR, NTRK2, NUBPL, NUDT13, NUDT15, NUDT16, NUDT19, NUDT4, NUDT6, NUP58, NUP62, NUS1, NXT2, OAS1, OAS2, OAS3, OASL, OCLN, ODR4, OGFOD1, OGFOD3, OPN3, OPTN, ORAI3, ORC4, ORC5, OSGEPL1, OSGIN2, OTP, OTUD7B, OXNAD1, OXR1, OXTR, P2RY10, P3H2, P4HA1, PABIR2, PACRGL, PAICS, PAIP1, PAK1, PALB2, PALS1, PAM, PANK3, PANX1, PAPLN, PAQR8, PARD3, PARP15, PARP9, PARVB, PASK, PBX2, PBX3, PCCA, PCGF2, PCK2, PCM1, PCNX1, PCYOX1, PCYT1A, PDCD1LG2, PDCD4, PDE4A, PDE8A, PDGFA, PDLIM1, PDLIM5, PDP2, PDPK1, PEA15, PEAK1, PECR, PELO, PERP, PET117, PEX11A, PEX12, PEX13, PEX2, PEX26, PEX3, PEX7, PFKFB4, PFKP, PFN2, PGAM1, PGAP1, PGD, PGK1, PGM1, PGPEP1, PGRMC1, PHACTR1, PHACTR4, PHF20, PHLDA2, PHLDA3, PHOSPHO2, PHPT1, PHTF1, PHYH, PI4K2B, PIGX, PIGY, PIK3C2A, PIK3CB, PIK3R3, PIK3R5, PIK3R6, PILRA, PIMREG, PIP4P2, PIP5K1B, PIR, PKN3, PKP4, PLA1A, PLA2G4C, PLAA, PLAAT2, PLAAT3, PLAC8, PLD6, PLEKHO1, PLGRKT, PLIN2, PLP2, PLPP5, PLSCR1, PLSCR3, PLXNC1, PMAIP1, PML, PNMA1, PNO1, PNP, PNPO, PNPT1, POFUT3, POFUT4, POGLUT1, POGLUT2, POLB, POLI, POLK, POLR1C, POLR2D, POLR3G, PON2, POP1, PPA1, PPA2, PPAN, PPARA, PPARGC1B, PPAT, PPFIBP1, PPIC, PPID, PPIF, PPM1A, PPM1K, PPP1R16B, PPP1R3D, PPP2R5E, PRELID3A, PREPL, PREX1, PRICKLE1, PRKAG2, PRKCH, PRKX, PRMT2IP, PRR18, PRRG4, PRRT3, PRTFDC1, PRXL2A, PRXL2C, PSAP, PSAT1, PSMA2, PSMA3, PSMB5, PSME2, PSMG1, PSMG4, PSPH, PSTPIP2, PTBP3, PTCD2, PTER, PTGR1, PTGR3, PTP4A1, PTPMT1, PTPN1, PTPN12, PTPN22, PTRH2, PUS3, PUS7, PXDC1, PXT1, QKI, QPRT, RAB13, RAB23, RAB27A, RAB29, RAB31, RAB33A, RAB38, RAB3D, RAB8B, RABEPK, RABGGTA, RABGGTB, RABL3, RAD50, RAD51B, RAD54B, RALB, RALBP1, RALGAPA1, RALGAPA2, RAP1GDS1, RAP2B, RAPGEF2, RARA, RARS1, RASA1, RASSF4, RBCK1, RBM19, RBM33, RBM43, RBM47, RBMS3, RBPJ, RCAN1, RCBTB2, RCHY1, RCL1, RCN1, RDH11, RDH13, RDX, REC8, RETSAT, RFFL, RFLNB, RGL1, RGMB, RGS14, RGS20, RHEBL1, RHOBTB3, RHOC, RHOF, RIC1, RIDA, RIF1, RIGI, RILPL1, RILPL2, RIMKLA, RIN3, RIOK3, RIOX2, RMND1, RNASE4, RNASE6, RNASET2, RNF11, RNF125, RNF135, RNF144A, RNF157, RNF168, RNF207, RNF213, RNF24, RNH1, RNMT, RO60, ROBO1, RORA, RPF2, RPL13, RPL22L1, RPL31, RPL37, RPRD1A, RPS23, RPS24, RPS6KA2, RPS6KC1, RRAGC, RRAGD, RREB1, RSAD2, RSL1D1, RTCB, RTKN, RTL6, RTL8A, RTL8C, RTN2, RTN4, RTP4, RTTN, RWDD2A, RXRA, RYK, S100A11, S100A6, S1PR1, SACS, SALL2, SAMD9, SAMD9L, SAMHD1, SAMSN1, SAP30, SAV1, SC5D, SCAPER, SCARB2, SCCPDH, SCD, SCD5, SCLT1, SCLY, SCML1, SCOC, SCYL2, SCYL3, SDC4, SDHAF4, SEC22C, SEC23B, SEC24A, SEC63, SELL, SEMA4C, SEMA7A, SENP6, SEPSECS, SEPTIN10, SEPTIN11, SEPTIN8, SERBP1, SERINC5, SERP1, SERPINB10, SERPINH1, SESN2, SETD5, SETX, SFN, SFR1, SFT2D1, SFXN1, SGCB, SGPP2, SH3PXD2A, SH3RF3, SIAE, SIDT1, SIGLEC15, SIK2, SIPA1L1, SIX3, SKAP1, SKIC3, SLAIN1, SLAMF1, SLAMF7, SLC12A6, SLC12A8, SLC16A10, SLC16A3, SLC16A5, SLC16A7, SLC17A5, SLC18B1, SLC19A1, SLC19A2, SLC25A12, SLC25A17, SLC25A23, SLC25A30, SLC25A36, SLC25A4, SLC25A43, SLC25A51, SLC27A5, SLC2A1, SLC2A3, SLC30A1, SLC31A1, SLC35A3, SLC35D2, SLC35E1, SLC35F2, SLC37A3, SLC38A2, SLC38A5, SLC39A1, SLC39A14, SLC39A6, SLC39A8, SLC41A2, SLC43A3, SLC5A3, SLC60A1, SLC60A2, SLC67A1, SLC71A1, SLC7A11, SLC8A3, SLC9A9, SLCO4C1, SLCO5A1, SLFN12, SLK, SMAD1, SMARCA1, SMARCA2, SMCO4, SMIM3, SNAPC3, SNX11, SNX12, SNX25, SNX4, SNX9, SOAT1, SOCS2, SOCS4, SOCS6, SOCS7, SORD, SOS2, SOWAHC, SP100, SP110, SPAG1, SPAG9, SPARC, SPART, SPAST, SPATA13, SPATA18, SPATA7, SPATS2L, SPECC1, SPIN3, SPIRE1, SPN, SPPL3, SPR, SPRED1, SPRY4, SPTBN1, SQLE, SQOR, SRA1, SRC, SRD5A1, SRD5A3, SREK1IP1, SRFBP1, SRGN, SRP72, SRPK2, SRR, SRXN1, SSH1, SSR1, SSR3, ST7, STAM, STAM2, STAMBPL1, STAP2, STARD10, STARD13, STARD3NL, STARD4, STAT1, STAT3, STAU1, STEAP3, STK10, STK26, STK3, STK38L, STN1, STOM, STRADB, STX11, STX6, SUB1, SUCLG2, SUGT1, SUN1, SUSD1, SV2A, SVIP, SYNPO, TACC1, TAF9B, TANC1, TANK, TAOK3, TAP1, TARS1, TATDN1, TAX1BP1, TBC1D12, TBC1D5, TBC1D8B, TBC1D9, TBCD, TBXT, TC2N, TCAF2, TCAIM, TCEAL1, TCEAL4, TCEAL9, TCP11L1, TCTN3, TDRD3, TDRD7, TEAD4, TEC, TEP1, TET2, TET3, TEX9, TFDP2, TFG, TFPI2, TFRC, TGFB1I1, TGFBR3, TGFBRAP1, TGOLN2, THAP10, THAP2, THAP5, THEMIS2, THNSL1, THUMPD3, TIAM2, TIGAR, TIGD2, TIMM10B, TIMP1, TIPARP, TJP2, TLCD3A, TLCD5, TLE6, TLK1, TLN1, TLR7, TM2D3, TM6SF1, TM7SF3, TMCC1, TMCC3, TMEM106A, TMEM126A, TMEM135, TMEM161B, TMEM168, TMEM17, TMEM170B, TMEM177, TMEM181, TMEM231, TMEM245, TMEM273, TMEM38A, TMEM38B, TMEM41A, TMEM45A, TMEM50B, TMEM51, TMEM53, TMEM67, TMEM68, TMEM87B, TMEM97, TMLHE, TMOD1, TMOD3, TMTC2, TMX2, TNFAIP2, TNFAIP3, TNFRSF10B, TNFRSF11A, TNFRSF13B, TNFRSF19, TNFRSF1A, TNFRSF1B, TNFRSF8, TNFRSF9, TNFSF13B, TNFSF14, TNFSF4, TNFSF9, TNIK, TNIP1, TNN, TNPO3, TNRC6B, TOM1L1, TOMM20, TOMM70, TOX2, TP53I3, TP63, TPBG, TPCN2, TPK1, TPMT, TPRG1, TRAF1, TRAF3, TRAF3IP2, TRAF3IP3, TRAP1, TREML2, TRERF1, TREX1, TRIB3, TRIM13, TRIM14, TRIM16, TRIM22, TRIM25, TRIM44, TRIM5, TRIM6, TRIM6-TRIM34, TRIM69, TRIP10, TRIP6, TRIQK, TRNT1, TRPC1, TRPV2, TRUB1, TSEN15, TSEN2, TSHZ1, TSLIG2, TSPAN12, TSR1, TTBK2, TTC23, TTC3, TTC39C, TTC8, TUBA1A, TUBB2B, TUBD1, TUBE1, TUBGCP3, TULP3, TWSG1, TXN, TYW3, UBE2D1, UBE2L6, UBE2QL1, UBE2W, UBE2Z, UBE3C, UBE4B, UBTD2, UBXN7, UCHL1, UCHL5, UCK2, UEVLD, UGDH, UGT2B17, UQCC1, UQCRC2, URI1, USP14, USP18, USP25, USP3, USP31, USP32, USP45, USP46, USP48, UST, UTP23, UTP25, UXS1, VAMP5, VANGL1, VASH2, VAV2, VDAC2, VDAC3, VEGFA, VKORC1, VKORC1L1, VLDLR, VPS26C, VPS35, VPS37A, VPS37C, VPS41, VRK2, VWA8, WARS1, WARS2, WASF2, WBP4, WDFY1, WDR12, WDR17, WDR3, WDR36, WDR54, WDR59, WDR75, WDR89, WDR91, WDSUB1, WIPI1, WNK1, WNT10A, WSB1, WSB2, WWTR1, XAF1, XPO5, XPO6, XRN2, YARS1, YBX3, YES1, YIPF5, YRDC, ZBED1, ZBED3, ZBED4, ZBED8, ZBTB10, ZBTB21, ZBTB26, ZBTB32, ZBTB33, ZBTB35, ZBTB38, ZBTB6, ZC3H12C, ZC3H15, ZC3H7A, ZC3HAV1L, ZCRB1, ZDHHC2, ZDHHC21, ZDHHC9, ZEB1, ZFAND3, ZFAT, ZFHX3, ZFP30, ZFP64, ZFP69, ZFP90, ZFYVE1, ZFYVE9, ZHX1, ZKSCAN1, ZMAT3, ZMYM6, ZMYND11, ZNF12, ZNF132, ZNF141, ZNF160, ZNF174, ZNF227, ZNF260, ZNF268, ZNF277, ZNF280B, ZNF3, ZNF317, ZNF32, ZNF382, ZNF394, ZNF420, ZNF426, ZNF473, ZNF496, ZNF551, ZNF552, ZNF557, ZNF558, ZNF561, ZNF567, ZNF569, ZNF570, ZNF573, ZNF621, ZNF623, ZNF649, ZNF654, ZNF670, ZNF697, ZNF709, ZNF765, ZNF766, ZNF770, ZNF780A, ZNF79, ZNF850, ZNFX1, ZNRF1, ZSCAN31, ZYG11A

Column: pone.0064868.s002.xlsx-Fig5-Table5_6-top_640_genes_increased_n_640; pone.0064868.s002.xlsx-SI_FigsS1-S3-top_640_genes_increased_n_640
Genes (615): AAK1, ABCC4, ABHD17C, ABHD6, ABI2, ACAT2, ACKR3, ACO1, ACSL3, ACSM3, ACTN1, ADAM9, ADAMTS12, ADGRE1, AFF1, AGPAT3, AGPAT5, AHRR, AK3, AK4, AK7, AKT3, ALDOC, ALPK2, ANK2, ANKRD37, ANO6, ANXA4, ANXA6, AP1S1, AP1S2, AP1S3, APOBEC3B, APOOL, ARAP2, ARHGAP18, ARHGAP21, ARHGAP26, ARHGAP5, ARHGEF3, ARMC9, ARMCX1, ARMCX2, ASAH1, ASCC3, ATF3, ATP2C1, ATP7A, ATXN1, AUTS2, AZI2, B3GNT2, B4GALT6, BATF3, BCAP29, BCAT1, BCL2, BCL2L10, BHLHE22, BHLHE40, BIVM, BLVRA, BMAL2, BMPR2, BNIP3, BTLA, BTN3A2, C4orf33, CABLES1, CAMK4, CAMSAP2, CANX, CAPG, CAPN2, CAV1, CCDC32, CCDC50, CCL22, CCL4, CCL5, CCND2, CCR10, CCR6, CCR7, CD109, CD200, CD226, CD274, CD28, CD300A, CD44, CD58, CD70, CDK6, CDK8, CDKN1A, CELF2, CENPV, CERS6, CFAP36, CHI3L2, CHML, CHMP4C, CHPT1, CHRNA5, CHST7, CIBAR1, CLDN12, CLIC2, CLIC6, CLNK, CMA1, CMBL, CNN3, CORO1C, CPD, CPEB4, CPNE8, CPOX, CRTAP, CRY1, CRYZ, CST3, CTH, CTNNA1, CTNND1, CTSC, CTTNBP2NL, CYBRD1, CYFIP1, CYP1B1, CYP51A1, CYSLTR1, CYSTM1, CYTH3, DAPK1, DCBLD2, DCTD, DDIT4, DDR2, DDX60, DENND11, DENND4C, DHCR24, DHCR7, DIAPH2, DMKN, DNASE1L3, DNM3, DNMT3A, DOCK4, DPCD, DPH6, DPP4, DRAM1, DSE, DSG2, DST, DTX3L, DTX4, DUSP16, DUSP4, DUSP5, EBI3, EFNA5, EIF2AK2, EIF5B, ELOVL6, ELOVL7, EMP3, ENC1, ENPP4, ENTPD1, EPDR1, ERO1A, ERRFI1, ESAM, ESF1, ETV6, EXTL2, F11R, F13A1, FADS1, FAH, FAM161A, FAM162A, FAM171B, FAM174B, FAR2, FARP1, FAS, FBXO6, FCER2, FCGR2B, FCGR2C, FDXR, FECH, FERMT2, FEZ1, FGR, FH, FKBP4, FNIP2, FOCAD, FRMD4A, FSCN1, FSD1L, FUT7, GALNT10, GALNT11, GALNT7, GAS7, GATA3, GATAD1, GDF15, GFOD1, GFPT1, GIMAP2, GIMAP6, GIMAP8, GLDC, GLT1D1, GLUL, GNA15, GNG11, GNPDA1, GPHN, GPNMB, GPR15, GPR183, GPR84, GSDME, HAVCR2, HDGFL3, HERC5, HERC6, HES1, HEY1, HILPDA, HINT3, HIPK2, HK2, HMGCR, HMGCS1, HMGN5, HOMER1, HSDL2, HSPA4L, HSPB1, HTATIP2, IDH1, IER3, IFI35, IFI44, IFI44L, IFIH1, IFIT1, IFIT2, IFIT3, IFIT5, IFITM1, IFITM2, IFITM3, IGF2R, IKZF2, IL10, IL10RB, IL12RB2, IL15, IL17RB, IL18R1, IL1A, IL1R2, IL27RA, IL2RB, IL4I1, IL6ST, INAVA, INPP1, INSIG1, INSR, IPCEF1, IRF2BP2, IRF2BPL, IRF4, ISG15, ITGA4, ITGB3, JAG1, JHY, KBTBD6, KCND2, KCNK1, KCTD1, KDSR, KIF1B, KIF21A, KIFAP3, KLF3, KLF9, KSR1, LACTB, LAIR2, LAMC1, LAMP3, LAPTM4B, LARP6, LATS2, LCP2, LDLR, LEPR, LGALS1, LGALS14, LGALS3, LGALS8, LGMN, LGR4, LIMD1, LIPG, LMAN1, LMNA, LPAR6, LPGAT1, LRIG3, LTA, LY6E, LYPD6B, MACC1, MACIR, MAFF, MAL, MAML2, MAP1B, MAP3K5, MARCKS, MARVELD2, MB21D2, MBOAT1, MBP, MCM3AP, MCOLN3, MCTP1, ME1, METTL16, METTL8, MFN1, MFSD6, MGLL, MGST1, MGST3, MIMS1, MLLT3, MNDA, MOXD1, MREG, MSC, MSMO1, MSX1, MTHFD1L, MUC19, MX2, MYH10, MYO6, NAA35, NACC2, NAMPT, NCF2, NCKAP1, NEFH, NEXN, NFE2L3, NID1, NKIRAS1, NLRP2, NMT2, NOD2, NQO1, NRXN3, NT5C3A, NTRK2, NUDT4, OAS1, OAS2, OAS3, OASL, OPTN, OSGIN2, OTP, OTUD7B, OXR1, OXTR, P2RY10, P3H2, P4HA1, PAK1, PARP9, PARVB, PCGF2, PDCD1LG2, PDCD4, PDE8A, PDLIM1, PDLIM5, PDP2, PECR, PERP, PFKFB4, PFN2, PHACTR1, PHLDA2, PHYH, PIK3C2A, PIK3R3, PIK3R5, PIK3R6, PIP5K1B, PIR, PLA1A, PLAAT3, PLAC8, PLIN2, PLP2, PLSCR1, PLXNC1, POFUT4, POLK, POLR3G, PON2, PPARGC1B, PPFIBP1, PREX1, PRKAG2, PRR18, PRTFDC1, PRXL2A, PRXL2C, PSAT1, PSMG1, PSTPIP2, PTGR1, PTGR3, QKI, QPRT, RAB13, RAB29, RAB31, RAB33A, RAB38, RAPGEF2, RARA, RASSF4, RBM47, RCN1, RDH11, RDX, RETSAT, RFLNB, RGMB, RGS20, RHEBL1, RHOBTB3, RHOC, RILPL2, RNASE6, RNF11, RNF144A, RNF157, ROBO1, RORA, RPS6KA2, RRAGD, RSAD2, RYK, S100A6, S1PR1, SACS, SAMD9L, SAP30, SC5D, SCD, SCD5, SCLT1, SCML1, SELL, SEPTIN10, SEPTIN11, SEPTIN8, SERPINB10, SESN2, SGPP2, SIDT1, SIX3, SKIC3, SLAIN1, SLAMF1, SLAMF7, SLC12A6, SLC12A8, SLC16A3, SLC18B1, SLC19A2, SLC25A30, SLC25A43, SLC2A3, SLC35A3, SLC35D2, SLC38A5, SLC7A11, SLCO4C1, SMAD1, SMARCA1, SMARCA2, SMIM3, SNX25, SNX4, SOCS2, SOWAHC, SP110, SPAG1, SPARC, SPART, SPATA18, SPATA7, SPATS2L, SPN, SPRED1, SQLE, SRGN, SSR3, ST7, STARD13, STARD4, STAT1, STK3, STOM, SUB1, SUSD1, TAF9B, TANC1, TBC1D9, TBXT, TC2N, TCAIM, TEAD4, TET2, TFPI2, TFRC, TGFB1I1, TGFBR3, THAP10, TIMP1, TLR7, TM6SF1, TMCC3, TMEM170B, TMEM273, TMEM38A, TMEM38B, TMEM45A, TMEM97, TMOD1, TNFAIP3, TNFRSF10B, TNFRSF11A, TNFRSF19, TNFRSF1B, TNFRSF8, TNFSF13B, TNFSF14, TNFSF4, TNFSF9, TNIK, TOM1L1, TPBG, TPCN2, TPRG1, TRIB3, TRIM5, TRIM6, TRIM69, TRIQK, TSPAN12, TUBB2B, TWSG1, TXN, UBE2L6, UBE2QL1, UBXN7, UCK2, UGT2B17, USP18, USP31, USP46, UST, UTP23, VASH2, VEGFA, VLDLR, VPS35, WARS1, WDSUB1, WSB2, XAF1, YBX3, YES1, ZBED3, ZBTB21, ZC3H12C, ZC3HAV1L, ZEB1, ZHX1, ZMAT3, ZNF277, ZNF697, ZNRF1
